Paper: PMC10584852
Gene lists read by software from the paper's tables and supplementary files (Rummagene). Names were converted to human gene symbols, whatever the organism studied; row order is not kept.

Column: 41598_2023_Article_44394.nxml--Rank_methods_in_cytoHubba; 41598_2023_Article_44394.nxml--Unnamed_3; 41598_2023_Article_44394.nxml--Unnamed_8
Caption: Based on the results shown in Table **1**  Top 10 genes by 10 ranked methods in cytoHubbaStressKDM1APIK3R1NOS3HSP90AB1ITGB3TLR4STAT3TNFNFKB1CFTR
Genes (10): PRKCD, PIK3R1, CASP8, HSP90AB1, TLR4, NOS3, STAT3, TNF, NOS2, NFKB1

Column: 41598_2023_Article_44394.nxml--Unnamed_1
Caption: Based on the results shown in Table **1**  Top 10 genes by 10 ranked methods in cytoHubbaStressKDM1APIK3R1NOS3HSP90AB1ITGB3TLR4STAT3TNFNFKB1CFTR
Genes (10): HSP90AB1, TLR4, KDM1A, TNF, CFTR, SLC2A1, PIK3R1, STAT3, ABCC1, ITGB3

Column: 41598_2023_Article_44394.nxml--Unnamed_2
Caption: Based on the results shown in Table **1**  Top 10 genes by 10 ranked methods in cytoHubbaStressKDM1APIK3R1NOS3HSP90AB1ITGB3TLR4STAT3TNFNFKB1CFTR
Genes (10): HSP90AB1, IDO1, ITGB3, CFTR, STAT3, KDM1A, TNF, PIK3R1, NOS3, RPS6KA1

Column: 41598_2023_Article_44394.nxml--Unnamed_4
Caption: Based on the results shown in Table **1**  Top 10 genes by 10 ranked methods in cytoHubbaStressKDM1APIK3R1NOS3HSP90AB1ITGB3TLR4STAT3TNFNFKB1CFTR
Genes (10): CASP8, NFKB1, ITGB3, PIK3R1, PRKCD, NOS3, HSP90AB1, TNF, STAT3, TLR4

Column: 41598_2023_Article_44394.nxml--Unnamed_5
Caption: Based on the results shown in Table **1**  Top 10 genes by 10 ranked methods in cytoHubbaStressKDM1APIK3R1NOS3HSP90AB1ITGB3TLR4STAT3TNFNFKB1CFTR
Genes (10): IDO1, ZAP70, SLC2A1, NFE2L2, HSP90AB1, STAT3, TNF, FPR1, NOS3, NOS2

Column: 41598_2023_Article_44394.nxml--Unnamed_6
Caption: Based on the results shown in Table **1**  Top 10 genes by 10 ranked methods in cytoHubbaStressKDM1APIK3R1NOS3HSP90AB1ITGB3TLR4STAT3TNFNFKB1CFTR
Genes (10): ITGB3, NOS3, TNF, STAT3, PRKCD, NOS2, CASP8, PIK3R1, NFKB1, TLR4

Column: 41598_2023_Article_44394.nxml--Unnamed_7
Caption: Based on the results shown in Table **1**  Top 10 genes by 10 ranked methods in cytoHubbaStressKDM1APIK3R1NOS3HSP90AB1ITGB3TLR4STAT3TNFNFKB1CFTR
Genes (11): PRKCD, NFE2L2, NOS3, PIK3R1, STAT3, MCC, NFKB1, NOS2, TLR4, CASP8, TNF

Column: 41598_2023_Article_44394.nxml--Unnamed_9
Caption: Based on the results shown in Table **1**  Top 10 genes by 10 ranked methods in cytoHubbaStressKDM1APIK3R1NOS3HSP90AB1ITGB3TLR4STAT3TNFNFKB1CFTR
Genes (10): HSP90AB1, ITGB3, STAT3, TLR4, PIK3R1, NFKB1, NOS3, KDM1A, TNF, CFTR
